Gene lists read by software from the paper's tables and supplementary files (Rummagene). Names were converted to human gene symbols, whatever the organism studied; row order is not kept.

Genes (677): AAK1, ABCC1, ABL1, ABL2, ACVR1, ACVR1B, ACVR1C, ACVR2A, ACVR2B, ACVRL1, ADCK1, ADCK2, ADCK5, ADGRA3, ADK, AGK, AK1, AK2, AK3, AK4, AK5, AK7, AK9, AKAP13, AKT1, AKT2, AKT3, ALDH18A1, ALK, ALPK1, ALPK2, ALPK3, AMHR2, ANKK1, ARAF, ATM, ATR, AURKA, AURKB, AURKC, AXL, BAIAP2, BCKDK, BCR, BLK, BMP2K, BMPR1A, BMPR1B, BMPR2, BMX, BRAF, BRD2, BRD3, BRD4, BRDT, BRSK1, BRSK2, BTK, BUB1, BUB1B, CAMK1, CAMK1D, CAMK1G, CAMK2A, CAMK2B, CAMK2D, CAMK2G, CAMK4, CAMKK1, CAMKK2, CAMKV, CARD14, CASK, CCT2, CDC14B, CDC42BPA, CDC42BPB, CDC42BPG, CDC7, CDK10, CDK11A, CDK11B, CDK12, CDK13, CDK14, CDK15, CDK16, CDK17, CDK18, CDK19, CDK2, CDK20, CDK3, CDK4, CDK5, CDK6, CDK7, CDK8, CDK9, CDKL1, CDKL2, CDKL3, CDKL4, CDKL5, CERK, CERKL, CHEK1, CHEK2, CHKA, CHKB, CHUK, CILK1, CIT, CKB, CKM, CKMT1B, CKMT2, CLK1, CLK2, CLK3, CLK4, CMPK1, COASY, COQ8A, COQ8B, CRKL, CSF1R, CSK, CSNK1A1, CSNK1A1L, CSNK1D, CSNK1E, CSNK1G1, CSNK1G2, CSNK1G3, CSNK2A1, CSNK2A2, DAPK1, DAPK2, DAPK3, DCK, DCLK1, DCLK2, DCLK3, DDR1, DDR2, DGKA, DGKB, DGKD, DGKE, DGKG, DGKH, DGKI, DGKQ, DGKZ, DGUOK, DLG1, DLG2, DLG3, DLG4, DLG5, DMPK, DSTYK, DTYMK, DYRK1A, DYRK1B, DYRK2, DYRK3, DYRK4, EEF2K, EGFR, EIF2AK1, EIF2AK2, EIF2AK3, EIF2AK4, EPHA1, EPHA10, EPHA2, EPHA3, EPHA4, EPHA5, EPHA6, EPHA7, EPHA8, EPHB1, EPHB2, EPHB3, EPHB4, EPHB6, ERBB2, ERBB3, ERBB4, ERN1, ERN2, ETNK1, ETNK2, EVI5L, FASTK, FCSK, FER, FES, FGFR1, FGFR2, FGFR3, FGFR4, FGR, FLT1, FLT3, FLT4, FN3K, FRK, FYN, GAK, GALK1, GALK2, GCK, GK, GK2, GNE, GRK1, GRK2, GRK3, GRK4, GRK5, GRK6, GRK7, GSK3A, GSK3B, GUCY2C, GUCY2D, GUCY2F, GUK1, HASPIN, HCK, HERC2, HIPK1, HIPK2, HIPK3, HIPK4, HK1, HK2, HK3, HKDC1, HSPB8, HUNK, IGF1R, IKBKB, IKBKE, ILK, INSR, INSRR, IP6K1, IP6K2, IP6K3, IPMK, IRAK1, IRAK2, IRAK3, IRAK4, ITK, ITPK1, ITPKA, ITPKB, ITPKC, JAK1, JAK2, JAK3, KALRN, KDR, KHK, KIT, KSR1, KSR2, LATS1, LATS2, LCK, LIMK1, LIMK2, LMTK1, LMTK2, LMTK3, LRRK1, LRRK2, LTK, LYN, MAGI1, MAGI2, MAK, MAP2K1, MAP2K2, MAP2K3, MAP2K4, MAP2K5, MAP2K6, MAP2K7, MAP3K1, MAP3K10, MAP3K11, MAP3K12, MAP3K13, MAP3K14, MAP3K15, MAP3K19, MAP3K2, MAP3K20, MAP3K3, MAP3K4, MAP3K5, MAP3K6, MAP3K7, MAP3K8, MAP3K9, MAP4K1, MAP4K2, MAP4K3, MAP4K4, MAP4K5, MAPK1, MAPK10, MAPK11, MAPK12, MAPK13, MAPK14, MAPK15, MAPK3, MAPK4, MAPK6, MAPK7, MAPK8, MAPK9, MAPKAPK2, MAPKAPK3, MAPKAPK5, MARK1, MARK2, MARK3, MARK4, MARVELD3, MAST1, MAST2, MAST3, MAST4, MASTL, MATK, MELK, MERTK, MET, MINK1, MIP, MKNK1, MKNK2, MLKL, MOS, MPP1, MPP2, MPP3, MPP4, MST1R, MTOR, MUSK, MVK, MYLK, MYLK2, MYO3A, MYO3B, NAALADL1, NADK, NAGK, NDUFA10, NEK1, NEK10, NEK11, NEK2, NEK3, NEK4, NEK5, NEK6, NEK7, NEK8, NEK9, NLK, NME1, NME1-NME2, NME3, NME4, NME5, NME6, NME7, NME8, NME9, NPR1, NPR2, NRBP1, NRBP2, NRK, NTPCR, NTRK1, NTRK2, NTRK3, NUAK1, NUAK2, OXSM, OXSR1, PAK1, PAK2, PAK3, PAK4, PAK5, PAK6, PALS1, PANK1, PANK3, PAPSS1, PAPSS2, PASK, PBK, PCK1, PCK2, PDGFRA, PDGFRB, PDIK1L, PDK1, PDK2, PDK3, PDK4, PDPK1, PDXK, PDZD2, PFKFB1, PFKFB2, PFKFB3, PFKFB4, PFKL, PFKM, PFKP, PGK1, PGK2, PHKA1, PHKA2, PHKB, PHKG1, PHKG2, PI4K2A, PI4K2B, PI4KA, PI4KB, PIK3C2A, PIK3C2B, PIK3C2G, PIK3C3, PIK3CA, PIK3CB, PIK3CD, PIK3CG, PIK3R2, PIK3R3, PIK3R4, PIKFYVE, PIM1, PIM2, PIM3, PIN1, PINK1, PIP4K2A, PIP4K2B, PIP4K2C, PIP5K1A, PIP5K1B, PIP5K1C, PKD2L1, PKD2L2, PKLR, PKM, PKMYT1, PKN1, PKN2, PKN3, PLK2, PLK3, PLK4, PMVK, PNCK, POLK, POLR2K, POLR3K, PRKAA1, PRKAA2, PRKAB2, PRKACA, PRKACB, PRKACG, PRKAG1, PRKAG2, PRKAG3, PRKAR1A, PRKAR1B, PRKAR2A, PRKAR2B, PRKCA, PRKCB, PRKCD, PRKCE, PRKCG, PRKCH, PRKCI, PRKCQ, PRKCZ, PRKD1, PRKD2, PRKD3, PRKDC, PRKG1, PRKG2, PRKX, PRP4K, PRPS1, PRPS1L1, PRPS2, PSKH1, PSKH2, PTK2, PTK2B, PTK6, PTK7, PXK, RAB32, RAB38, RALB, RAPGEF3, RAPGEF4, RBKS, RET, RFK, RIOK1, RIOK2, RIOK3, RIPK1, RIPK2, RIPK3, RIPK4, RNASEL, ROCK1, ROCK2, ROR1, ROR2, ROS1, RPS6KA1, RPS6KA2, RPS6KA3, RPS6KA4, RPS6KA5, RPS6KA6, RPS6KB1, RPS6KB2, RPS6KC1, RPS6KL1, RYK, SBK1, SCYL1, SCYL2, SCYL3, SGK1, SGK2, SGK3, SHPK, SIK2, SKP1, SLK, SMG1, SPEG, SPHK1, SPHK2, SRC, SRMS, SRPK1, SRPK2, SRPK3, STC1, STK10, STK11, STK16, STK17A, STK17B, STK24, STK25, STK3, STK31, STK32A, STK32B, STK32C, STK33, STK35, STK36, STK38, STK38L, STK39, STK4, STK40, STKLD1, STRADA, STRADB, STYK1, SYK, TAF1, TAF1L, TAF9, TANK, TAOK1, TAOK2, TAOK3, TBK1, TEC, TEK, TESK1, TESK2, TEX14, TGFBR1, TGFBR2, TIE1, TJP1, TJP2, TJP3, TK1, TK2, TKFC, TLK1, TLK2, TNIK, TNK1, TNK2, TNNI3K, TP53RK, TPK1, TRIB1, TRIB2, TRIB3, TRIM24, TRIM28, TRIO, TRPM6, TRPM7, TRRAP, TSSK1B, TSSK2, TSSK3, TSSK4, TSSK6, TTBK1, TTBK2, TTK, TTN, TWF1, TWF2, TXK, TYK2, TYRO3, UCK1, UCK2, UCKL1, UHMK1, ULK1, ULK2, ULK3, ULK4, VRK1, VRK2, VRK3, WEE1, WEE2, WHR1, WNK1, WNK2, WNK3, WNK4, XYLB, YES1, ZAP70
Column: pgen.1003169.s013.xlsx-Sheet1-Table_S6_MISSION_siRNA_Human_Gene_Family_Set_used_for_kinase_knockdown
Caption: among the 95 genes in our signature (Sigma-Aldrich Corp, see siRNA sequence information in **Table S6**)  MISSION siRNA Human Gene Family Set used for kinase knockdown.(XLSX)  Click here for additional data file

Genes (28): ADNP2, ANKHD1, BRD10, CIAO2A, CNDP2, DCAF10, EXOSC3, G3BP1, HAUS1, HDHD5, HIRA, KDM4C, MALT1, PCYOX1L, PIAS1, PLGRKT, PTGR3, RAF1, RIC1, SAP18, SMAD2, SMAD4, SNRK, TRMT10B, UBE2D2, UHRF2, WDR7, ZCCHC7
Column: pgen.1003169.s012.xlsx-Flexiplate_250_pmol_SO_01403403-Table_S5_siRNA_sequences_used_for_gene_knockdown
Caption: three siRNAs per target designed and manufactured by Qiagen (see siRNA sequence information in **Table S5**)  siRNA sequences used for gene knockdown.(XLSX)  Click here for additional data file

Paper: PMC3547824
